Paper: PMC13677733 (part 1 of 3)
Source: Rummagene, which extracts columns of genes from supplementary tables. Genes are given as human symbols even where the study used another organism, and not in the table's order.

Column: 41540_2026_772_MOESM2_ESM.xlsx-II-Unnamed_1
Genes (21): AR, CYP19A1, DPP4, ESR1, ESR2, FSHR, GLP1R, GNRHR, HMGCR, IL1R1, LHCGR, LIPF, NR3C1, NR3C2, PGR, PNLIP, PPARG, SLC5A1, SLC5A2, TACR3, VDR

Column: 41540_2026_772_MOESM3_ESM.xlsx-I-Table_S2_1_1_List_of_top_175_prioritized_genes_in_East_Asian_Ovary
Genes (175): ABL1, ADCYAP1, AKT1, APP, APPL1, APPL2, AXL, BDNF, BRCA1, CALM1, CAMKMT, CANX, CBX5, CCNB1, CCT7, CDH1, CDK1, CDK2, CGA, CHD4, CLTC, CREBBP, CTBP1, CTNNB1, CUL3, CYB5R2, CYCS, DCN, DENND1A, DENND1B, DOK5, EGF, EGFR, ELAVL1, EML4, EP300, ERBB2, ERBB3, ERBB4, ESR1, ETHE1, FANCC, FGF10, FGF16, FGF17, FGF18, FGF2, FGF20, FGF22, FGF3, FGF5, FGF6, FGF8, FGF9, FHL2, FN1, FOXO1, FOXP3, FSHB, FSHR, GAK, GCG, GIP, GNAQ, GNAS, GNB1, GNG2, GPHA2, GPHB5, GPHN, GRB2, GRK2, GTF2A2, GTF2B, H3C13, H4C6, HDAC2, HDAC4, HDAC5, HGF, HRAS, HSP90AA1, HSP90AB1, HSPA4, IGF1R, IGF2, IKZF1, IKZF3, IKZF4, IKZF5, INS, INSR, JAK1, JAK2, JUN, KITLG, KPNA2, KRAS, LEF1, LHCGR, MADD, MDM2, MPO, MPST, MUC1, MUC4, MYC, NGF, NPM1, NPPA, NPVF, NRAS, NRG1, NRG2, NTRK1, PAPSS1, PAPSS2, PARP10, PAX5, PIK3CA, PIK3CB, PIK3CD, PIK3R1, PIK3R2, PIK3R3, PLCG1, PLCG2, POMC, PRKAA1, PTCH1, PTPN11, RAB35, RAB5A, RAB5B, RANBP2, RELA, RIN1, RNF41, RPS26, RPS27A, RUNX1, RUNX3, S100A10, SETDB2, SHC1, SHC2, SHC3, SHC4, SHH, SIN3A, SIN3B, SMAD2, SMAD3, SQOR, SRC, STAT3, STON1-GTF2A1L, SUOX, TAF8, TBP, TBPL1, TERF1, TERF2, TP53, TSHB, TSHR, TST, UBA52, UBB, VIP, YAP1, YWHAB, YWHAE, YWHAQ, ZNF576

Column: 41540_2026_772_MOESM3_ESM.xlsx-II-Table_S2_2_1_List_of_top_175_prioritized_genes_in_European_Ovary
Genes (174): ABL1, ACTB, AFF4, AKT1, AMH, APP, AR, ATM, BARD1, BMP4, BMPR1B, BRCA1, BRCA2, CDC20, CDH1, CDK1, CDK2, CDK4, CDK9, CHD4, CHEK2, CLTC, CREBBP, CSNK1E, CTNNB1, CUL1, CUL3, DENND1A, DMRT1, DNMT3B, EEA1, EED, EGF, EGFR, EIF1B, ELAVL1, ELOB, EOMES, EP300, ERBB2, ERBB3, ERBB4, ERCC1, ERCC4, ERCC6, ESR1, EXO1, EZH2, FANCC, FANCD2, FANCM, FEN1, FGF9, FN1, FOS, FOXA1, FOXA3, FOXF1, FOXP3, FSHR, GAPVD1, GATA3, GATA4, GDI2, GIP, GOLGA2, GRB2, H2AX, H2AZ1, H2BC21, H3-3B, H3-4, H3-7, H3C12, H3C13, H4C6, HDAC1, HDAC2, HDAC5, HSP90AA1, HSP90AB1, IGF1R, IKZF4, IRF1, JARID2, JUN, KAT5, KDM6A, KEAP1, KPNA2, KRAS, LARP7, LIG3, LRRK2, MAPK3, MAPRE1, MDM2, MED1, MESP1, MSH2, MUS81, MYC, NBN, NEIL1, NEIL2, NFKB1, NKX2-5, NPM1, NPPA, NR0B1, NRF1, OGG1, PIK3C3, PIK3CA, PLK1, PNKP, POLB, POLD1, POLR2A, POU5F1, PRKACA, PTEN, PTK2, PTPN11, RAB35, RAB5A, RAB5B, RAB7A, RAD50, RAD51, RAD51C, RAD51D, RELA, RHOA, RIN1, RPA1, RPS26, RPS27A, RTF1, RUNX1, SIN3A, SIRT1, SMAD3, SMAD4, SMARCA4, SOX17, SOX2, SOX7, SOX9, SQSTM1, SRC, STAT1, STAT3, SUMO2, SUOX, TBX5, TERF1, TERF2, TP53, TP53BP1, TRAF6, UBA52, UBB, WRN, WT1, XRCC1, XRCC5, XRCC6, YAP1, YWHAB, YWHAE, YWHAZ, ZBTB16, ZFPM1

Column: 41540_2026_772_MOESM3_ESM.xlsx-III-Table_S2_3_1_List_of_top_175_prioritized_genes_East_Asian_Adipose_tissue
Genes (175): ABL1, ADCYAP1, ADORA2A, ADRB1, AGT, AKT1, ANAPC15, APP, APPL1, ARRB2, ATL2, CANX, CDA, CDH1, CDK1, CDK2, CGA, CGB3, CGB5, CGB8, CHD4, CHM, CHST8, CHST9, CLTB, CLTC, CSNK1D, CTBP1, CTNNB1, CUL3, CYB5R2, CYCS, DENND1A, DENND1B, DHX9, DRD1, DRD5, EEA1, EED, EEF1A1, EGFR, ELAVL1, EP300, ERBB2, ERBB3, ESR1, ETHE1, FFAR2, FHL2, FN1, FOXO1, FOXP3, FSHB, FSHR, GAB1, GABRG2, GAK, GAPVD1, GCG, GDI1, GDI2, GIP, GIPC1, GIPR, GLP1R, GNAI2, GNAQ, GNAS, GNB1, GNG2, GPHA2, GPHB5, GPHN, GPR119, GRB2, GSDMB, GTF2A1, GTF2A1L, GTF2A2, GTF2B, GTSE1, HADHB, HDAC2, HDAC4, HDAC5, HDAC7, HRAS, HSP90AB1, HSPD1, HTR6, IGF1, IGF1R, IGF2, IKZF1, IKZF2, IKZF3, IKZF4, IKZF5, INS, INSR, JUN, KPNA2, KRAS, LHB, LHCGR, LIMA1, LRRK2, MADD, MC2R, MDM2, MOCOS, MOCS1, MOCS2, MOCS3, MOV10, MPST, MYC, NEDD8, NFKBIA, NPPA, NPR1, NPVF, NRAS, NRG1, NTRK1, PA2G4, PAPSS1, PAPSS2, PICALM, PIK3C3, PIK3CA, PIK3CB, PIK3R1, PLCG1, PMEL, POMC, PRKACA, PTGER2, PTK2B, RAB35, RAB5A, RAB5B, RAB5C, RAB7A, RABAC1, RABGEF1, RELA, RIN1, RPS26, RPS27A, RUNX1, S100A10, SIN3A, SIN3B, SMAD2, SQOR, SRC, STAT3, STON1-GTF2A1L, SUOX, TBP, TBPL1, TBPL2, TP53, TSHB, TSHR, TST, TUFM, UBA52, VIP, VIPR2, YAP1, YWHAB, YWHAE, ZNF576

Column: 41540_2026_772_MOESM3_ESM.xlsx-IV-Table_S2_4_1_List_of_top_175_prioritized_genes_in_European_Adipose_tissue
Genes (174): ACTB, AKT1, APP, AR, ATM, BCL2, BIRC3, BRCA1, CBL, CCL2, CD4, CD74, CDH1, CDK1, CDK2, CDKN1B, CEBPB, CHD4, CLTC, COMMD1, COMMD7, CREBBP, CTNNB1, CUL1, CUL3, CYB5R2, CYCS, DENND1A, DHX9, DNMT3B, EED, EGF, EGFR, ELAVL1, EP300, ERBB2, ERBB3, ERBB4, ESR1, ETHE1, EZH2, FAU, FN1, FOS, FOXP3, FYN, GATA3, GATA4, GPHN, GRB2, GRID2IP, GSDMD, H2AX, H3-3B, H3-4, H3C1, H3C12, H3C13, H4C6, HDAC1, HDAC2, HDAC4, HDAC5, HDAC7, HSP90AA1, HSP90AB1, HSPA4, IFIH1, IFIT1, IFIT2, IFIT3, IFNA1, IFNA10, IFNA14, IFNA16, IFNA17, IFNA2, IFNA21, IFNA4, IFNA5, IFNA6, IFNA7, IFNA8, IFNB1, IKBKE, IKZF1, IKZF4, IL4, IL6, IRF1, IRF2, IRF3, IRF7, IRF8, IRF9, ISG15, JAK1, JAK2, JAK3, JUN, KAT2A, KAT2B, KEAP1, KPNA2, KRAS, KRR1, LIG3, MAPRE1, MDM2, MED1, MPST, MYC, MYD88, NEIL2, NFKB1, NFKBIA, NPM1, NPVF, NRF1, OASL, PAPSS1, PAPSS2, PARP1, PDGFRA, PDGFRB, PPP1CA, PRDM1, PRKACA, QARS1, RAB35, RAB5A, RAB5B, RAD50, REL, RELA, RIGI, RIN1, RPGRIP1L, RPL8, RPS23, RPS26, RPS27A, RPS3A, RPS7, RSAD2, RUNX1, SIN3A, SIRT1, SIRT7, SMAD3, SMARCA4, SPI1, SQOR, SRC, STAT1, STAT2, STAT3, STAT6, STUB1, SUMO2, SUOX, TNF, TP53, TRAF6, TRIM28, TST, UBA52, XAF1, XRCC1, XRCC6, YAP1, YWHAB, YWHAE, ZNF576

Column: 41540_2026_772_MOESM3_ESM.xlsx-V-Table_S2_5_1_List_of_top_175_prioritized_genes_in_East_Asian_Liver
Genes (175): ABCE1, AKT1, APP, CCDC124, CCT7, CD74, CDH1, CDK2, CGA, CSNK1D, CTNNB1, CYB5R2, CYCS, DAPL1, DENR, EBF1, EEF1A1, EGFR, EIF1, EIF1AD, EIF2D, EIF2S3, EIF2S3B, EIF3CL, EIF3J, EIF3K, EIF3L, EIF3M, ELAVL1, EP300, EPO, ERBB3, ESR1, ETHE1, FAU, FLT3LG, FN1, FOXP3, FSHB, FSHR, GAGE1, GAGE10, GAGE12B, GAGE12C, GAGE12D, GAGE12E, GAGE12F, GAGE12G, GAGE12H, GAGE12J, GAGE13, GAGE2A, GCG, GH1, GH2, GNAS, GNB1, GPHA2, GPHN, GRB2, HBA1, HBA2, HLA-B, HLA-C, HSP90AB1, HSPA4, IFRD1, IFRD2, IGF1R, IKZF3, IKZF4, INS, INSR, IRS1, JAK2, JUN, KIR3DL2, LARP4B, LEP, LHCGR, LHX2, LRRC47, MCTS1, MDM2, MED1, MPST, NPM1, NPVF, NR0B1, NRF1, PA2G4, PAPSS1, PAPSS2, PBK, PLCG1, POMC, PPARG, PPP2CA, PRKACA, PRL, PTEN, PTPN11, RACK1, RPL11, RPL15, RPL18, RPL18A, RPL19, RPL21, RPL24, RPL27, RPL28, RPL29, RPL30, RPL31, RPL34, RPL35A, RPL36, RPL36A, RPL36AL, RPL37A, RPL38, RPL39, RPL39L, RPL41, RPL6, RPLP2, RPS10, RPS11, RPS12, RPS15, RPS16, RPS17, RPS18, RPS19, RPS2, RPS20, RPS21, RPS23, RPS24, RPS25, RPS26, RPS27, RPS27A, RPS28, RPS29, RPS3, RPS3A, RPS6, RPS7, RPS8, RPS9, RPSA, RUNX1, SEC61G, SELENOP, SMAD2, SOCS3, SQOR, SRC, STAT1, STAT3, STK4, STRN3, SUOX, TP53, TPH2, TSHB, TSR2, TST, TUFM, UBA52, YAP1, YWHAE, YWHAZ

Column: 41540_2026_772_MOESM3_ESM.xlsx-VI-Table_S2_6_1_List_of_top_175_prioritized_genes_in_European_Liver
Genes (175): AKT1, APP, BRCA1, CD247, CD4, CD74, CDH1, CDK9, COMMD7, CTNNB1, CTSB, CUL7, CXorf66, CYB5R2, CYCS, DAPL1, EEF1A1, EGFR, EIF1, EIF1AX, EIF2D, EIF2S3B, EP300, ERBB3, ETHE1, FANCE, FAU, FLT3LG, GAGE1, GAGE10, GAGE12B, GAGE12C, GAGE12D, GAGE12E, GAGE12F, GAGE12G, GAGE12H, GAGE12J, GAGE13, GAGE2A, GATA4, GRB2, H3C12, H3C13, HBA1, HBA2, HDAC2, HLA-A, HLA-B, HLA-C, HLA-E, HLA-F, HLA-G, HSP90AB1, HSPA4, IFI35, IRF1, JUN, KIR2DL1, KIR2DL3, KIR3DL1, KIR3DL2, KIR3DL3, KLRC1, KLRC2, KLRC4, KLRD1, LARP4B, MAPRE1, MDM2, MED1, NFKB1, NPM1, NPSR1, NPVF, NR0B1, NRF1, PA2G4, PAPSS2, PRKACA, PRKACB, PTPN11, PTPRC, RACK1, RELA, RPL10A, RPL10L, RPL11, RPL13, RPL13A, RPL14, RPL15, RPL17, RPL17-C18orf32, RPL18, RPL18A, RPL19, RPL21, RPL23, RPL23A, RPL24, RPL26, RPL26L1, RPL27, RPL28, RPL29, RPL30, RPL31, RPL32, RPL34, RPL35, RPL35A, RPL36, RPL36A, RPL36A-HNRNPH2, RPL36AL, RPL37, RPL37A, RPL38, RPL39, RPL39L, RPL3L, RPL4, RPL41, RPL5, RPL6, RPL7A, RPL8, RPL9, RPLP0, RPLP2, RPS10, RPS10-NUDT3, RPS11, RPS12, RPS13, RPS14, RPS15, RPS15A, RPS16, RPS17, RPS18, RPS19, RPS2, RPS20, RPS21, RPS23, RPS24, RPS25, RPS26, RPS27, RPS27A, RPS28, RPS29, RPS3, RPS3A, RPS4X, RPS5, RPS6, RPS7, RPS8, RPS9, RPSA, SELENOP, SRC, STAT1, SUOX, TLR4, TP53, TRAF6, TSR2, TST, TUFM, UBA52, WDR31

Column: 41540_2026_772_MOESM3_ESM.xlsx-VII-Table_S2_7_1_List_of_top_175_prioritized_genes_in_East_Asian_Muscle
Genes (174): ABL1, AHCYL1, AKT1, APOA5, APP, AREG, ATL2, AXL, BDNF, BTC, CDH1, CDK1, CDK2, CHM, CIAPIN1, CLTB, CLTC, CNOT1, CNOT7, CTBP1, CTNNB1, CUL3, CYB5R2, CYCS, DENND1A, DENND1B, DGKA, DHX9, EEA1, EFNA1, EGF, EGFR, ELAVL1, ERBB2, ERBB3, ERBB4, EREG, ETHE1, FANCC, FGF10, FGF16, FGF17, FGF18, FGF19, FGF2, FGF20, FGF22, FGF3, FGF4, FGF5, FGF6, FGF7, FGF8, FGF9, FGFR1, FHL2, FOXO1, FOXP3, FTSJ1, GAB1, GAK, GAPVD1, GDI1, GDI2, GPHN, GRB2, HADHB, HBEGF, HDAC7, HGF, HRAS, HSP90AB1, IGBP1, IGF1, IGF1R, IGF2, IKZF1, IKZF2, IKZF3, IKZF4, IKZF5, INS, INSR, IRS1, KITLG, KRAS, LEF1, LRRK2, MADD, MAPKAPK2, MET, MPST, MUC4, MYC, NFKBIA, NGF, NPVF, NRAS, NRG1, NRG2, NRG3, NRG4, NUBP2, ORMDL3, PA2G4, PAPSS1, PAPSS2, PDGFB, PDGFD, PIK3C3, PIK3CA, PIK3CB, PIK3CD, PIK3R1, PIK3R2, PIK3R3, PLCB1, PLCD1, PLCE1, PLCG1, PLCG2, PMEL, PSAT1, PTEN, PTK2B, RAB35, RAB5A, RAB5B, RAB5C, RAB7A, RABAC1, RABEP1, RABGEF1, REEP5, RIN1, RIN2, RIN3, RPS26, RPS27A, RUNX1, SGSM3, SHC2, SHC3, SHC4, SIN3A, SIN3B, SMAD2, SMAD3, SMAD4, SQOR, SRC, SRXN1, SULT1A1, SUN2, SUOX, TBC1D15, TBC1D17, TBX5, TES, TGFA, THADA, TP53, TST, UBA2, UBA52, VPS4B, YAP1, YWHAB, YWHAE, YWHAH, ZFP36L1, ZFP36L2, ZNF576, ZNRD2

Column: 41540_2026_772_MOESM3_ESM.xlsx-VIII-Table_S2_8_1_List_of_top_175_prioritized_genes_in_European_Muscle
Genes (174): ABL1, AKT1, AOPEP, APP, AR, ARL14EP, ATF7IP, ATL2, ATM, AURKB, BRCA1, BRCA2, CBL, CCNB1, CDC20, CDH1, CDK1, CDK2, CHD4, CHEK2, CLTC, COMMD7, CREBBP, CTNNB1, CUL3, CYB5R2, CYCS, DENND1A, DMRT1, DNMT3B, EEA1, EGF, EGFR, ELAVL1, EOMES, EP300, ERBB2, ERBB3, ERBB4, ERCC1, ERCC4, ESR1, ETHE1, EXO1, EZH2, FANCC, FANCM, FAU, FDFT1, FGF9, FOS, FOXP3, FSHR, GAPVD1, GATA3, GATA4, GDI1, GDI2, GRB2, H2AX, H3-3B, H3-4, H3C12, H3C13, H4C6, HBEGF, HDAC1, HDAC2, HRAS, HSP90AA1, HSP90AB1, IFNA10, IFNA14, IFNA16, IFNA17, IFNA21, IFNA4, IFNA5, IFNA6, IFNA7, IFNB1, IGF1R, IKZF1, IKZF4, IKZF5, IMPACT, IRF1, IRF9, ISG15, JAK1, JAK2, JMJD1C, JUN, KEAP1, KPNA2, KRAS, LIG3, MAD2L1, MAPRE1, MDM2, MED1, MUS81, MYC, MYO1E, NBN, NEIL1, NEIL2, NFKB1, NPM1, NPVF, NR0B1, NRAS, NRF1, NRG1, OGG1, PAPSS2, PDGFRA, PIK3C3, PIK3CA, PIK3CB, PIK3R1, PLK1, PNKP, POLB, POU5F1, PRKACA, PTEN, PTPN11, RAB35, RAB5A, RAB5B, RAB5C, RAB7A, RABEP1, RABGEF1, RAD50, RAD51, RAD51C, REEP5, REL, RELA, RHOA, RIN1, RIN2, RIN3, RPS26, RPS27A, RPS7, RSAD2, RUNX1, SETDB1, SGSM3, SIN3A, SIRT1, SMAD3, SMAD4, SMARCA4, SOX17, SOX2, SRC, STAT1, STAT2, STAT3, SUOX, TBX5, THADA, TP53, UBA52, WRN, XRCC1, XRCC6, YAP1, YWHAE, ZBTB16

Column: 41540_2026_772_MOESM3_ESM.xlsx-IX-Table_S2_9_1_List_of_top_175_prioritized_genes_in_East_Asian_Pancreas
Genes (175): ABCE1, AOPEP, APP, CCDC124, CDH1, CDK1, CDK2, CTBP1, CTNNB1, CUL3, CXorf66, CYB5R2, CYCS, DAPL1, DENR, EEF1A1, EEF2, EGFR, EIF1, EIF2D, EIF2S3B, EIF3J, ERBB2, ERBB3, ERBB4, ETF1, ETHE1, FANCC, FANCE, FAU, FLT3LG, FOXP3, GAGE1, GAGE10, GAGE12B, GAGE12C, GAGE12D, GAGE12E, GAGE12F, GAGE12G, GAGE12H, GAGE12J, GAGE13, GAGE2A, GPHN, GRB2, HABP4, HADHB, HBA1, HBA2, HDAC2, HSP90AB1, IGF1, IGF1R, IKZF1, IKZF3, IKZF4, IKZF5, INSR, JUN, LARP4B, MED1, MOV10, MPST, MRPL4, MRPS10, MRPS5, MRPS7, MRTO4, NPM1, NPVF, NRG1, NRG2, NRG3, NRG4, PA2G4, PAPSS1, PAPSS2, RAB5B, RACK1, RPL10L, RPL11, RPL13, RPL13A, RPL14, RPL15, RPL17, RPL17-C18orf32, RPL18, RPL18A, RPL19, RPL21, RPL22, RPL22L1, RPL23, RPL23A, RPL24, RPL26, RPL26L1, RPL27, RPL27A, RPL28, RPL29, RPL3, RPL30, RPL31, RPL32, RPL34, RPL35, RPL35A, RPL36, RPL36A, RPL36AL, RPL37, RPL37A, RPL38, RPL39, RPL39L, RPL3L, RPL4, RPL41, RPL5, RPL6, RPL7A, RPL8, RPL9, RPLP0, RPLP2, RPS10, RPS10-NUDT3, RPS11, RPS12, RPS13, RPS14, RPS15, RPS16, RPS17, RPS18, RPS19, RPS2, RPS20, RPS21, RPS23, RPS24, RPS25, RPS26, RPS27, RPS27A, RPS27L, RPS28, RPS29, RPS3, RPS3A, RPS5, RPS6, RPS7, RPS8, RPS9, RPSA, SECISBP2, SELENOP, SIN3A, SQOR, SRC, SUOX, SYNCRIP, TEX48, TP53, TSR2, TST, TUFM, UBA52, WDR31, YAP1, ZNF576

Column: 41540_2026_772_MOESM3_ESM.xlsx-X-Table_S2_10_1_List_of_top_175_prioritized_genes_in_European_Pancreas
Genes (174): AKT1, APP, AR, BIRC3, CBL, CD74, CDH1, CDK1, CEBPB, CHD4, CREBBP, CTNNB1, CTSB, CYCS, DAPL1, DNMT3B, EGF, EGFR, ELAVL1, EOMES, EP300, ERBB2, ERBB3, ERBB4, ESR1, EZH2, FAU, FLT3LG, FOS, FOXP3, GATA3, GATA4, GRB2, GRID2IP, GSDMD, H3-3B, H3C12, H3C13, HABP4, HDAC1, HDAC2, HSP90AA1, HSP90AB1, IFI35, IFIT1, IFNA1, IFNA10, IFNA14, IFNA16, IFNA17, IFNA2, IFNA21, IFNA4, IFNA5, IFNA6, IFNA7, IFNA8, IFNB1, IKZF4, IL4, INS, IRF1, IRF2, IRF3, IRF9, ISG15, JAK1, JAK2, JUN, KAT2B, KEAP1, KPNA2, MAPRE1, MDM2, MED1, MYD88, NFKB1, NPM1, NR0B1, NRF1, OASL, PA2G4, PDGFRA, PDGFRB, PRDM1, PRKACA, PTPN11, QARS1, RAB5B, RACK1, REL, RELA, RIGI, RPL10L, RPL11, RPL13, RPL13A, RPL15, RPL17-C18orf32, RPL18, RPL18A, RPL19, RPL21, RPL23, RPL23A, RPL24, RPL27, RPL28, RPL29, RPL30, RPL31, RPL32, RPL34, RPL35, RPL35A, RPL36, RPL37, RPL37A, RPL38, RPL4, RPL5, RPL6, RPL8, RPLP0, RPS10, RPS10-NUDT3, RPS11, RPS13, RPS14, RPS15, RPS16, RPS17, RPS18, RPS19, RPS2, RPS20, RPS21, RPS23, RPS24, RPS25, RPS26, RPS27, RPS27A, RPS28, RPS29, RPS3, RPS3A, RPS5, RPS6, RPS7, RPS8, RPS9, RPSA, RSAD2, RUNX1, SIN3A, SMAD3, SMARCA4, SOX2, SPI1, SRC, STAT1, STAT2, STAT3, STUB1, SUOX, TP53, TRAF6, UBA52, WDR31, XAF1, YAP1, YBX1, ZBTB16

Column: 41540_2026_772_MOESM3_ESM.xlsx-XI-Table_S2_11_1_List_of_top_175_prioritized_genes_in_East_Asian_Cortex
Genes (175): ABCE1, APP, CAND1, CCDC124, CDH1, CDK1, CDK2, CLTC, CUL1, CUL3, CXorf66, CYB5R2, CYCS, DAPL1, DENND1A, DHX29, DHX9, EEF2, EEFSEC, EGFR, EIF1AD, EIF1AX, EIF2D, EIF2S3B, EIF3B, EIF3CL, EIF3G, EIF3H, EIF3K, EIF3L, ELAVL1, ERBB2, ERBB3, FANCC, FANCE, FAU, FLT3LG, FSHR, GAGE1, GAGE10, GAGE12B, GAGE12C, GAGE12D, GAGE12E, GAGE12F, GAGE12G, GAGE12H, GAGE12J, GAGE13, GAGE2A, GAPVD1, GRB2, HABP4, HBA1, HBA2, HSP90AB1, IFRD1, IFRD2, IKZF3, IKZF4, LARP4B, LRRC47, NEDD8, NPVF, NR0B1, NUFIP2, PA2G4, PAN2, PAPSS2, PTGES3, RAB5B, RACK1, RAD21, RPL10, RPL10A, RPL10L, RPL11, RPL12, RPL13, RPL13A, RPL14, RPL15, RPL17, RPL17-C18orf32, RPL18, RPL18A, RPL19, RPL21, RPL22, RPL22L1, RPL23, RPL23A, RPL24, RPL26, RPL26L1, RPL27, RPL27A, RPL28, RPL29, RPL3, RPL30, RPL31, RPL32, RPL34, RPL35, RPL35A, RPL36, RPL36A, RPL36A-HNRNPH2, RPL36AL, RPL37, RPL37A, RPL38, RPL39, RPL39L, RPL3L, RPL4, RPL41, RPL5, RPL6, RPL7A, RPL8, RPL9, RPLP0, RPLP2, RPS10, RPS10-NUDT3, RPS11, RPS12, RPS13, RPS14, RPS15, RPS15A, RPS16, RPS17, RPS18, RPS19, RPS2, RPS20, RPS21, RPS23, RPS24, RPS25, RPS26, RPS27, RPS27A, RPS27L, RPS28, RPS29, RPS3, RPS3A, RPS4X, RPS5, RPS6, RPS7, RPS8, RPS9, RPSA, SECISBP2, SELENOP, SMC6, SPDYE13, SPDYE14, SPDYE15, SPDYE8, SPDYE9, SRP14, SRP19, SUOX, TOP2A, TP53, UBA52, WDR31, YWHAB, YWHAE

Column: 41540_2026_772_MOESM3_ESM.xlsx-XII-Table_S2_12_1List_of_top_175_prioritized_genes_in_European_Cortex
Genes (175): ACTB, AKT1, APP, BUB1, CD74, CDC20, CDH1, CDK1, CDK2, CLTC, COMMD7, COPS5, CSNK1A1, CSNK1D, CSNK1E, CTNNB1, CUL1, CUL3, CUL7, CXorf66, CYCS, DAPL1, DCC, DENND1A, DHX9, DNMT3B, DYNC1I2, DYNC1LI2, EEA1, EED, EEF1A1, EEF2, EGFR, EIF1B, ELAVL1, EP300, ERBB2, ERBB3, ESR1, FAU, FLT3LG, FN1, GAPVD1, GATA4, GDI2, GRB2, H3C12, H3C13, HABP4, HDAC1, HDAC2, HDAC6, HLA-B, HRAS, HSP90AA1, HSP90AB1, IMPACT, ISG15, JUN, KRAS, LRRK2, MAPRE1, MDM2, MED1, MOV10, MYC, NEDD8, NFKB1, NPM1, NR0B1, NRAS, NRF1, PA2G4, PAN2, PRKACA, PRKACB, PTK2, QARS1, RAB35, RAB5A, RAB5B, RAB5C, RAB7A, RACK1, RAD21, RELA, RIN1, RPL10A, RPL10L, RPL11, RPL13, RPL13A, RPL14, RPL15, RPL17, RPL17-C18orf32, RPL18, RPL18A, RPL19, RPL21, RPL22, RPL22L1, RPL23, RPL23A, RPL24, RPL26, RPL26L1, RPL27, RPL27A, RPL28, RPL29, RPL3, RPL30, RPL31, RPL32, RPL34, RPL35, RPL35A, RPL36, RPL36A, RPL37, RPL37A, RPL38, RPL39, RPL4, RPL5, RPL6, RPL7A, RPL8, RPL9, RPLP0, RPLP2, RPS10, RPS10-NUDT3, RPS11, RPS12, RPS13, RPS14, RPS15, RPS16, RPS17, RPS18, RPS19, RPS2, RPS20, RPS21, RPS23, RPS24, RPS25, RPS26, RPS27, RPS27A, RPS28, RPS29, RPS3, RPS3A, RPS4X, RPS5, RPS6, RPS7, RPS8, RPS9, RPSA, SIRT7, SRC, STAT1, STAT3, SYK, TP53, TRAF6, TUBB, UBA52, WDR31, YWHAE, YWHAZ

Column: 41540_2026_772_MOESM3_ESM.xlsx-XIII-Table_S2_13_1_List_of_top_175_prioritized_genes_in_East_Asian_Pituitary
Genes (174): ADCYAP1, ADORA2A, ADRB1, AGT, AKT1, AKT2, APP, APPL1, APPL2, ARR3, ARRB2, CANX, CBX5, CDH1, CDK1, CDK2, CGA, CGB3, CGB5, CGB8, CHST8, CHST9, CTBP1, CTNNB1, CYB5R2, CYCS, DLG4, DRD1, DRD5, EFNA1, EGF, EGFR, EP300, ERBB2, ERBB3, ERBB4, ESR1, ETHE1, FANCC, FAU, FGF10, FGF16, FGF17, FGF18, FGF2, FGF20, FGF22, FGF3, FGF5, FGF6, FGF8, FGF9, FGFR1, FN1, FOXO1, FOXP3, FSHB, FSHR, GABRG2, GCG, GHRH, GIP, GIPR, GLP1R, GNAI2, GNAQ, GNAS, GNB1, GNB2, GNB3, GNG2, GPHA2, GPHB5, GPHN, GPR119, GRB2, GRB7, GRK2, GRK4, GRK6, GTF2B, HADHB, HDAC5, HGF, HMGA2, HRAS, HSP90AA1, HSP90AB1, HSPA4, HTR6, IGF1, IGF1R, IGLL5, IKZF1, IKZF3, IKZF4, IKZF5, INS, INSR, JUN, KITLG, KPNA2, KRAS, LEF1, LHB, LHCGR, MACROD2, MC2R, MDM2, MPO, MPST, MYC, NGF, NHERF1, NPM1, NPPA, NPR1, NPVF, NRAS, NRG1, NRG2, PA2G4, PAPSS1, PAPSS2, PIK3CA, PIK3R1, PIK3R2, PLCB1, PLCG1, PLCG2, PMEL, POMC, PPP2R5B, PRKAA1, PRKACA, PRKACB, PTGER2, RAB5A, RAB5B, RACK1, RELA, RPS26, RPS27A, RUNX1, S100A10, SCT, SIN3A, SIN3B, SMAD2, SMAD3, SQOR, SRC, STAT3, SUOX, TBP, TBPL1, TERF1, TERF2, TFAP2C, TGFA, TOP1, TP53, TSHB, TSHR, TST, UBA52, UBB, VIP, VIPR2, YAP1, YWHAE, YWHAQ, ZBTB16, ZNF576

Column: 41540_2026_772_MOESM3_ESM.xlsx-XIV-Table_S2_14_1_List_of_top_175_prioritized_genes_in_European_Pituitary
Genes (175): ADCYAP1, ADORA2A, ADRB1, AKT1, AMH, APP, AR, BMP4, BMPR1B, BRCA1, CALML3, CD4, CDC20, CDH1, CDK1, CDK2, CGA, CGB3, CGB5, CGB8, CGN, CHEK2, CTNNB1, CYB5R2, DCC, DCN, DMRT1, DNMT3B, DRD1, DRD5, EGF, EGFR, EOMES, EP300, ERBB2, ERBB3, ERBB4, EREG, ESR1, ETHE1, EZH2, FANCC, FDFT1, FGF10, FGF19, FGF2, FGF20, FGF4, FGF8, FGF9, FGFR1, FOS, FOXA1, FOXA2, FOXA3, FOXF1, FOXP3, FSHB, FSHR, GATA3, GATA4, GCG, GIP, GIPR, GLP1R, GNAQ, GNAS, GNB1, GNG2, GPHA2, GPHB5, GPHN, GPR119, GRB2, H3C12, H3C13, HAND2, HBEGF, HDAC1, HDAC2, HEY2, HSP90AA1, HSP90AB1, HTR6, ID2, IGF1R, IKZF4, IMPACT, INS, IRF1, ISL1, JARID2, JUN, KDM6A, KPNA2, KRAS, KRR1, LAG3, LEF1, LHCGR, MAPK3, MAPRE1, MC2R, MDM2, MED1, MEF2C, MESP1, MET, MPO, MYC, MYO10, MYOCD, NEO1, NFATC1, NFATC2, NFATC3, NKX2-5, NPM1, NPPA, NPR1, NPVF, NR0B1, NR5A1, NRAS, NRG1, NRG2, NTRK1, NTRK2, PAPSS2, PIK3CA, PMEL, POMC, POU5F1, PRF1, PRKACA, PRKACB, PTEN, PTGER2, PTK2, PTPN11, RAD50, RHOA, RPS26, RPS27A, RUNX1, SIN3A, SMAD3, SMARCA4, SMARCD3, SOX17, SOX2, SOX5, SOX7, SOX9, SRC, STAT1, STAT3, SUOX, TBX20, TBX3, TBX5, TGFA, TP53, TSHB, TSHR, UBA52, UNC5C, VIP, VIPR2, WT1, YAP1, ZBTB16, ZFPM1, ZFPM2, ZNRF3

Column: 41540_2026_772_MOESM4_ESM.xlsx-II-Table_S3_2_Prioritized_inflammasome_genes_and_first_neighbors
Genes (19): AIM2, APP, BCL2, BCL2L1, CASP1, HMOX1, HSP90AB1, MEFV, NFKB1, NFKB2, NLRC4, NLRP1, NLRP3, P2RX7, PSTPIP1, RELA, SUGT1, TXN, TXNIP

Column: 41540_2026_772_MOESM4_ESM.xlsx-II-Unnamed_4
Genes (19): AIM2, APP, BCL2, BCL2L1, CASP1, HMOX1, HSP90AB1, MEFV, NFKB1, NFKB2, NLRC4, NLRP3, P2RX7, PSTPIP1, PYCARD, RELA, SUGT1, TXN, TXNIP

Column: 41540_2026_772_MOESM4_ESM.xlsx-III-Table_S3_3_Prioritized_innate_immune_system_genes_and_first_neighbors
Genes (652): AAMP, ABI1, ABL1, ACLY, ACP3, ACTB, ACTG1, ACTR1B, ACTR2, ACTR3, ADAM10, ADGRE5, ADGRG3, AGER, AHCYL1, AHSG, AIM2, ALDOA, ALOX5, ALPK1, ANXA2, AP1M1, AP2A2, APAF1, APOB, APP, APRT, ARHGAP45, ARHGAP9, ARMC8, ARPC1A, ARPC1B, ARPC2, ARPC3, ARPC4, ARPC5, ATAD3B, ATF1, ATF2, ATG12, ATG5, ATG7, ATOX1, ATP6V0D1, ATP6V1A, ATP6V1B1, ATP6V1B2, ATP6V1D, ATP6V1E1, ATP6V1G1, ATP6V1H, B2M, BAIAP2, BCL10, BCL2, BCL2L1, BIN2, BIRC2, BIRC3, BRK1, BTK, BTRC, C1QA, C1R, C1orf35, C3, C6, CALM1, CALML5, CAMP, CAND1, CAP1, CAPN1, CAPZA1, CARD9, CASP1, CASP10, CASP2, CASP4, CASP8, CASP9, CAT, CCL22, CCR2, CCR6, CCT2, CCT8, CD14, CD19, CD209, CD247, CD300LB, CD33, CD36, CD4, CD44, CD46, CD58, CD59, CD63, CD81, CDA, CDC34, CDC42, CDK13, CEACAM1, CEACAM3, CEACAM6, CFH, CFHR2, CFL1, CFP, CHUK, CKAP4, CLEC10A, CLEC7A, CLU, CNN2, COPB1, CPNE3, CR1, CR2, CRCP, CREB1, CREBBP, CREG1, CRK, CSNK2B, CST3, CTNNB1, CTSB, CTSD, CTSG, CTSL, CTSS, CUL1, CXCL1, CXCR1, CXCR2, CYB5R3, CYBA, CYBB, CYFIP1, CYFIP2, CYLD, DBNL, DCD, DDX3X, DEFA6, DEGS1, DHX58, DHX9, DIAPH1, DNAJC13, DNAJC5, DNM1, DNM2, DNM3, DOCK1, DOCK2, DOK3, DPP7, DSC1, DSG1, DSN1, DSP, DTX4, DUSP3, DUSP4, DYNC1H1, DYNLL1, DYNLT1, ECSIT, EEA1, EEF1A1, EEF2, ELANE, ELK1, ELMO1, ELMO2, EP300, EPX, ERP44, FABP5, FADD, FBXW11, FCER1G, FCGR1A, FCGR2A, FCGR3A, FGA, FGB, FGR, FLG2, FOS, FPR1, FPR2, FRK, FTH1, FTL, FUCA1, FYN, GAA, GAB2, GDI2, GNLY, GNS, GOLGA7, GPI, GRAP2, GRB2, GRN, GSDMD, GSDME, GSN, GSTP1, GZMM, HBB, HCK, HERC5, HLA-B, HLA-C, HMGB1, HMOX1, HMOX2, HP, HRAS, HRNR, HSP90AA1, HSP90AB1, HSP90B1, HSPA1A, HSPA1B, HSPA6, HSPA8, HUWE1, ICAM3, IDH1, IFI16, IFIH1, IFNA1, IFNA10, IFNA13, IFNA14, IFNA16, IFNA17, IFNA2, IFNA21, IFNA4, IFNA5, IFNA6, IFNA7, IFNA8, IFNB1, IGF2R, IKBIP, IKBKB, IKBKE, IKBKG, IL1B, ILF2, IMPDH2, IQGAP1, IRAG2, IRAK1, IRAK2, IRAK3, IRAK4, IRF3, IRF7, ISG15, ITCH, ITGAL, ITGAM, ITGAV, ITGAX, ITGB2, ITK, ITPR1, ITPR2, ITPR3, JUN, JUP, KPNB1, KRAS, KRT1, LAIR1, LAMP1, LAMP2, LAMTOR1, LAT, LAT2, LCK, LCN2, LCP2, LGALS3, LIMK1, LRG1, LRRC7, LRRFIP1, LTF, LY86, LYN, LYZ, MAP2K1, MAP2K3, MAP2K4, MAP2K7, MAP3K1, MAP3K14, MAP3K7, MAP3K8, MAPK1, MAPK10, MAPK11, MAPK12, MAPK13, MAPK14, MAPK3, MAPK7, MAPK8, MAPK9, MAPKAPK2, MAPKAPK3, MASP1, MAVS, MEF2A, MEF2C, MEFV, MGST1, MIF, MME, MMP9, MNDA, MPO, MRE11, MS4A2, MS4A3, MUC1, MUC12, MUC13, MUC15, MUC16, MUC17, MUC20, MUC21, MUC3A, MUC4, MUC5AC, MUC5B, MUC6, MUC7, MUCL1, MVP, MYD88, MYH9, MYO10, MYO1C, NBEAL2, NCF1, NCF2, NCK1, NCKAP1, NCKIPSD, NCSTN, NF2, NFASC, NFATC1, NFATC2, NFKB1, NFKB2, NFKBIA, NFKBIB, NKIRAS1, NLRC4, NLRP1, NLRP3, NME2, NOD1, NOS1, NOS2, NOS3, NRAS, OLFM4, ORM1, ORMDL3, OSTF1, OTUD5, P2RX7, PA2G4, PAFAH1B2, PAK1, PAK2, PAK3, PCBP2, PDAP1, PDPK1, PDZD11, PECAM1, PELI3, PFKL, PGAM1, PGM1, PGM2, PGRMC1, PIK3C3, PIK3CA, PIK3CB, PIK3R1, PIK3R2, PIK3R4, PIN1, PKM, PLA2G2A, PLCG1, PLCG2, PLD1, PLD2, PLEKHO2, PNP, POLR1C, POLR1D, POLR2E, POLR2F, POLR2H, POLR2K, POLR2L, POLR3A, POLR3B, POLR3C, POLR3D, POLR3E, POLR3F, POLR3G, POLR3GL, POLR3H, POLR3K, PPIA, PPP2CA, PPP2CB, PPP2R1A, PPP2R1B, PPP2R5D, PPP3CA, PPP3CB, PPP3R1, PRDX4, PRDX6, PRKACA, PRKACB, PRKACG, PRKCD, PRKCE, PRKCQ, PRKDC, PROS1, PRSS2, PRSS3, PRTN3, PSAP, PSEN1, PSMA1, PSMA2, PSMA3, PSMA4, PSMA5, PSMA6, PSMA7, PSMB1, PSMB10, PSMB2, PSMB3, PSMB4, PSMB5, PSMB6, PSMB7, PSMB8, PSMB9, PSMC1, PSMC2, PSMC3, PSMC4, PSMC5, PSMC6, PSMD1, PSMD10, PSMD11, PSMD12, PSMD13, PSMD14, PSMD2, PSMD3, PSMD4, PSMD5, PSMD6, PSMD7, PSMD8, PSMD9, PSME1, PSME2, PSME3, PSTPIP1, PTAFR, PTK2, PTPN11, PTPN4, PTPN6, PTPRB, PTPRC, PTPRJ, PTPRN2, PYGB, RAB10, RAB14, RAB27A, RAB3A, RAB3D, RAB5B, RAB5C, RAB7A, RAC1, RAC2, RAF1, RAP1A, RAP1B, RASGRP1, RASGRP2, RASGRP4, RELA, RELB, RETN, RHOA, RHOG, RIGI, RIPK1, RIPK2, RIPK3, RNF216, ROCK1, RPS27A, RPS6KA1, RPS6KA2, RPS6KA3, RPS6KA5, S100A1, S100A11, S100A7, S100A8, S100A9, S100B, SAA1, SCAMP1, SDCBP, SELL, SEM1, SEMG1, SERPINA1, SERPINA3, SFTPD, SHC1, SIGIRR, SIRPA, SKP1, SNAP25, SNAP29, SOCS1, SOS1, SPTAN1, SRC, SRP14, STAT6, STING1, SUGT1, SURF4, SYK, TAB1, TAB2, TAB3, TANK, TBC1D10C, TBK1, TCIRG1, TEC, TICAM1, TIRAP, TKFC, TLR2, TLR3, TLR4, TLR7, TLR9, TMC6, TNFAIP3, TNFRSF1B, TNIP2, TOM1, TOMM70, TP53, TRAF2, TRAF3, TRAF6, TREM2, TREX1, TRIM21, TRIM25, TRIM32, TRIM56, TTR, TUBB, TUBB4B, TXK, TXN, TXNDC5, TXNIP, TYROBP, UBA3, UBA52, UBA7, UBB, UBC, UBE2D1, UBE2D2, UBE2D3, UBE2K, UBE2L6, UBE2M, UBE2N, UBE2V1, UBR4, USP14, USP18, VAMP8, VAPA, VAT1, VAV1, VAV2, VAV3, VCL, VCP, VTN, WAS, WASF1, WASF2, WASF3, WASL, WIPF1, WIPF2, WIPF3, XRCC5, XRCC6, YES1, ZBP1
